Gene lists read by software from the paper's tables and supplementary files (Rummagene). Names were converted to human gene symbols, whatever the organism studied; row order is not kept.

Genes (293): ABCC3 ABCD2 ABCG2 ABI1 ACTN1 ACTN4 AEBP1 AHCY AIDA ALCAM ALDOA ANKH ANO1 ANO6 ANXA1 ANXA11 ANXA2 ANXA3 ANXA4 ANXA5 ANXA6 ANXA7 ANXA8 AP2A2 AP2B1 AP2M1 AQP1 ARF3 ARF4 ARPC2 ARPC3 ARPC4 ATP6V0A1 ATP7A AXL BASP1 BROX BST2 BTAF1 C5orf15 C6orf58 CAB39 CADM1 CALM3 CAND1 CAP1 CAPG CAPZB CAV3 CCT6A CD109 CD14 CD151 CD2AP CD36 CD44 CD47 CD63 CD81 CD82 CD9 CDC42 CDK1 CEP55 CHMP3 CHMP6 CLDN1 CLIC1 CLIC4 CPNE1 CPNE2 CPNE3 CPNE8 CR1L CSN3 CSPG4 DAB2 DAG1 DDX3Y DIP2B DLG1 DPP3 DTX2 ECE1 EEF1A1 EEF1G EEF2 EFNB2 EFR3A EGFR EHD1 EHD2 EHD4 EPHA2 EPHA4 EPHB4 EPS8 ERBIN EVA1B F11R FARP1 FDPS FLNA FLNB FLOT1 FLOT2 FMNL2 FN1 FSCN1 G6PD GIPC1 GLIPR2 GNA11 GNA13 GNA14 GNAI2 GNAI3 GNAQ GNAS GPC1 GPC6 GPR39 GPRC5A GRB2 GSTA1 GSTA4 GSTM1 GSTO1 GSTP1 HGS HM13 HTRA1 IGF1R IGSF3 IGSF8 IMPA1 IST1 ITCH ITM2B KCNN4 KIF1B KIF23 KPNB1 LAMP1 LASP1 LCP1 LDHA LDLR LGR6 LIN7C LPAR1 LRP1 LRP6 LRP8 LY75 LYN MET MFGE8 MGRN1 MITD1 MLF2 MMP14 MOB1A MOV10 MSH2 MTAP MVP MYADM MYH9 MYL1 MYL6 MYO1B MYO1C MYO1D MYO1E MYOF NCKAP1 NDRG1 NEO1 NIBAN1 NID1 NPTN NRP1 NRP2 NT5C3A OSTF1 OTUB1 P2RX7 PABPC1 PAK2 PALM PCBP1 PCBP2 PDCD6 PDIA3 PGAM1 PGK1 PGM1 PI4KA PLAUR PLCB3 PLEC PLPP2 PLS1 PPIA PPP1CA PRDX1 PRDX2 PRDX5 PRDX6 PRPS1 PSMD2 PSMD7 PTGFRN PTPRA PTPRF PTPRK RAB10 RAB14 RAB18 RAB1A RAB1B RAB21 RAB2A RAB31 RAB34 RAB35 RAB5A RAB5B RAB5C RAB6A RAB7A RAB8A RAB8B RAC1 RALA RALB RAN RAP1B RAP2A RAP2B RASA3 RBM3 RHOA RP2 RPN1 RRAS RRAS2 SEPTIN7 SEPTIN8 SEPTIN9 SLC1A4 SLC44A1 SLC44A2 SLIT2 SLK SNF8 SNX33 SNX9 SPAG1 SPTBN1 SRC SRP14 STIP1 STOM STX2 STX4 TAOK1 TF TFRC TKT TLN1 TNPO1 TOM1 TRIP10 TTYH2 TWF1 TXNRD1 UBB UEVLD UGDH VAMP3 VAT1 VPS25 VPS28 VPS4A VPS4B VTA1 WASF2 WBP2 WDR1 WWP2 YKT6
Column: ADVS-7-2001467-s005.xlsx-EP-HCA-1-PalmGp-Protein
Caption: Supplemental Table 4  Click here for additional data file

Paper: PMC7539214
